Paper: PMC5092539 (part 2 of 2)
Source: Rummagene, which extracts columns of genes from supplementary tables. Genes are given as human symbols even where the study used another organism, and not in the table's order.

Column: mmc3.xlsx-delta-Unnamed_0
Genes (244): ABCC5 ABCC9 ABHD16A ABI3BP ACSL1 ACVR1B ADGRL2 ADGRV1 AHI1 AKAP12 AMIGO2 AMPH ANK3 APOBEC2 AQP3 ARFGEF3 ARL4D BAALC BAMBI BCHE BEX1 BEX2 BEX4 BHLHE41 BTG2 BTG3 C14orf132 CABP7 CADM1 CADPS CALB1 CALCB CAMK2B CASR CBLN4 CD9 CDHR3 CDK14 CDKN2A CELF4 CEP41 CHN2 CPE CREM CXXC4 CYFIP2 DHRS2 DIRAS3 DNAJB9 DNAJC12 DNAJC6 DPYSL3 DUSP26 DUSP6 DYNC2H1 EDN3 EEIG1 EGR1 EHF ELAVL4 EPHX2 ERBB4 ERICH3 ETV1 EXOC6 EYS F5 FAM167A FANCF FBXL16 FFAR4 FGF12 FGF14 FHOD3 FOS FOXP2 FRZB FTO FXYD6 GABRA1 GABRB3 GABRG2 GAD2 GAL GCH1 GHSR GPAT4 HADH HAP1 HEPACAM2 HHEX HID1 HMGCLL1 HMOX1 HPN HSPA6 HTATSF1 ICA1L IDS IER2 INPP5F INSM1 IRS2 ISL1 ITM2C JAM3 KCNB2 KCNH2 KCNIP1 KCNJ2 KCNJ8 KCNT2 KCTD8 KRT10 LCORL LEPR LMO2 LOC728392 LONRF2 LPIN1 LRCH2 LRFN5 LRRC42 MAGEL2 MAP1B MAP2 MAP6 MAP9 MBNL2 MCC MDFIC MEST MLPH MRAP2 MS4A8 MTURN NAP1L3 NBEA NCAM1 NDRG4 NECTIN3 NOL4 NPHP4 NSG1 NUAK1 NUDT9 OXCT1 PAIP2B PAK3 PAM PARVB PBX3 PCK1 PCLO PCP4 PCSK1 PCSK1N PDE2A PDLIM4 PDZRN3 PEG10 PEG3 PHGR1 PIPOX PJA2 PKDCC PKIB PLEKHB1 PLXNA2 PNMA1 PNMA2 PNMA8A PNRC2 PON3 POU3F1 PPP4R4 PREPL PRG4 PRKACB PROX1 PRSS23 PSIP1 PTPRN QDPR RAB3D RADX RBP4 RCAN3 RGS2 RHOBTB3 RIPPLY3 RUFY3 RUNDC3A RUNX1T1 SAMD5 SCRN1 SEC11C SESN3 SETBP1 SLC17A6 SLC2A13 SLC38A1 SLC4A8 SLC6A17 SLC7A5 SNAP25 SORL1 SST SSTR1 ST3GAL1 ST8SIA3 ST8SIA4 STAU2 STXBP5L SYNE2 SYT1 SYT4 TANC2 TBC1D24 TCEAL2 TCEAL3 TCEAL5 TCEAL6 TENM2 TENM3 THSD7A TLE2 TMEM132D TMEM200A TMOD1 TPD52 TPPP3 TSHZ2 TTC3 UBE2QL1 UCHL1 UCP2 UNC5B UNC80 VAT1L VWA5A WHRN ZKSCAN1 ZMAT1

Column: mmc3.xlsx-pp-Unnamed_0
Genes (146): ABCA5 ABCB1 ABCC8 ABCC9 ACSL6 ADGRL2 AK4 AKAP12 AMOTL1 APLP1 APOBEC2 AQP3 ARX ATP8A1 BMERB1 BMF BTG2 C1GALT1 CABP7 CACNA1A CACNA1H CALB1 CALY CAMK2N1 CARD11 CARTPT CDKN1A CEP126 CHD5 CHN2 CHRM3 CSGALNACT1 CTTNBP2 CXXC4 DDC DDR1 DEPTOR DIRAS3 DPYSL3 EGR1 EGR2 EGR3 EHF ENTPD2 EPCIP ETV1 FABP5 FEV FGB FGD4 FGFR1 FOS FOXP2 GAD2 GLT8D2 GNAS GRIA3 H1-10 H2BC21 IBA57 ID1 ID2 ID4 IDS IL17RB INA INPP5F ISL1 ITM2C KCNG1 KCNJ3 KCNJ8 KCNMB2 KIAA0319 L1TD1 LDLRAP1 LMO3 MAB21L3 MAF MAP2 MDFIC MEIS1 MEIS2 METTL21A NEURL1 NEUROD1 NKX2-2 NPHP4 NR0B1 NR4A1 NR4A2 PAM PAX6 PCDH17 PCDH8 PCDH9 PCLO PCSK1N PDK3 PEG10 PGR PLEKHB1 PLPPR4 PON3 PPY PRKACB PTGFR PTP4A3 PXK RASD1 REV3L RFX1 RHOBTB3 SAMD5 SCG2 SCGB2A1 SDK1 SEMA3E SERPINA1 SERTM1 SGSM1 SHISAL2B SLC40A1 SLC6A4 SLITRK6 SPC25 SPOCK1 SREK1 STMN2 STX11 SYNPO2 TENM2 THSD7A TMEM45B TMEM47 TMOD1 TONSL TOX TOX3 TRMT9B TUBB2A VWA5B2 YPEL2 ZNF503 ZNF608 ZXDC

Column: mmc3.xlsx-epsilon-Unnamed_0
Genes (43): ACSL1 AGT ANXA13 ARX ASAH1 ASGR1 BMP7 CDKN2A CLU DEFB1 DIRAS3 EBF1 FAXDC2 FFAR4 FGF14 FRZB GHRL HEPACAM2 KCNH2 NEDD9 NUAK1 PCSK1 PEG10 PHGR1 PIGK PROX1 SAMD5 SEMA3E SERPINA1 SERPINA10 SERPINB6 SPINK1 SPON2 SPTSSB SUCNR1 SYNJ2 TM4SF4 TM4SF5 TMEM45B TRNP1 VSTM2L VTN ZKSCAN1

Column: mmc3.xlsx-duct-Unnamed_0
Genes (1259): A2M ABCA1 ABCB1 ABCC3 ABCC4 ABCF1 ABHD11 ABHD2 ABHD3 ABHD4 ABI1 ABRACL ABTB2 ACAA1 ACAA2 ACADVL ACOT9 ACP5 ACSL4 ACSS1 ACSS2 ACTB ACTG1 ACTN4 ACTR2 ACTR3 ADAM10 ADAM28 ADAM9 ADAMTS1 ADAMTS9 ADCY5 ADGRA3 ADGRF1 ADGRG6 ADI1 ADM AFAP1 AFDN AGAP1 AGPAT3 AGR2 AGT AHNAK AHR AKAP13 AKAP7 AKR1B10 AKR1C1 AKR1C3 ALAD ALDH1A3 ALDH2 ALDH3A2 ALDH3B1 ALDOA ALKAL2 ALOX5 ALOX5AP AMBP AMOTL1 AMOTL2 ANK3 ANKRD1 ANKRD13A ANKRD9 ANO6 ANXA1 ANXA11 ANXA2 ANXA3 ANXA4 ANXA5 ANXA9 APBB1IP APCDD1 APCS APEX1 APLP2 APOL1 APOL6 APP AQP1 ARF6 ARHGAP12 ARHGAP18 ARHGAP21 ARHGAP26 ARHGAP29 ARHGDIB ARHGEF12 ARHGEF18 ARHGEF40 ARL4C ARL6IP1 ARL6IP5 ARPC1B ARPC2 ARPC3 ARPC5 ARRB2 ARSD ASAH1 ASAP2 ASS1 ATF3 ATP10B ATP11A ATP11B ATP13A3 ATP1A1 ATP1B1 ATP2B4 ATP5F1A ATP5F1B ATP5F1C ATP5MC3 ATP5PO ATP8B1 B2M B3GNT5 B3GNT7 B4GALT1 B4GALT4 B4GALT5 BAAT BACE2 BAIAP2L1 BAMBI BAZ1A BCL10 BCL2 BCL3 BCL6 BDH2 BHLHE40 BICC1 BIRC3 BMP2 BPGM BRI3 BTBD7 BTG1 BZW1 C12orf75 C1QA C1QB C1QC C1R C1RL C1S C1orf116 C1orf198 C3 C5AR1 C6 CA12 CA2 CALD1 CALM2 CANT1 CAP1 CAPG CAPN1 CAPN2 CAPN6 CAPZA1 CARHSP1 CASK CASP10 CASP4 CASP6 CASP7 CAST CAT CAV1 CAV2 CBR1 CBX3 CCDC198 CCDC50 CCDC6 CCDC71L CCL2 CCL20 CCL28 CCL3 CCN1 CCN2 CCND1 CCNG2 CCT2 CD151 CD24 CD276 CD2AP CD300A CD44 CD47 CD53 CD59 CD63 CD68 CD74 CD84 CD9 CDC42EP1 CDH1 CDH19 CDH6 CDK2AP2 CDK6 CDKN1A CDKN2B CDR2 CDR2L CDS1 CDX2 CEACAM5 CEACAM6 CEACAM7 CEBPB CEMIP2 CERS2 CES1 CFAP221 CFB CFH CFI CFL1 CFLAR CFTR CGNL1 CHD4 CHI3L1 CHML CHMP2B CHP1 CHST15 CIAO2A CITED4 CLDN1 CLDN10 CLDN2 CLDN23 CLDN4 CLDN7 CLIC1 CLIC4 CLINT1 CLMN CLN8 CMPK1 CMTM3 CMTM7 CNDP2 CNN2 CNN3 CNOT12 CNPPD1 COL18A1 COX5A COX5B COX6A1 COX7B COX7C COXFA4 CPA3 CPM CPPED1 CPT1A CRCT1 CREB5 CREG1 CRIM1 CRP CRYAB CRYZ CS CSF1 CSF1R CSRP1 CSTB CTBP2 CTNNA1 CTNNB1 CTSB CTSC CTSD CTSE CTSH CTSL CTSO CTSS CTTN CTTNBP2NL CX3CL1 CXADR CXCL1 CXCL16 CXCL2 CXCL3 CXCL5 CXCL6 CXCL8 CYBB CYC1 CYCS CYFIP1 CYP1A1 CYP1B1 CYP3A5 CYP4V2 CYP51A1 CYTH2 DAB2 DAB2IP DAG1 DAPK1 DAZAP2 DCBLD2 DCDC2 DCTPP1 DDAH1 DDAH2 DDIT4 DDX52 DECR1 DEFB1 DERL1 DGLUCY DHCR24 DHRS3 DHRS7 DIAPH1 DLD DOCK1 DOK5 DSC2 DSG2 DST DTX3L DUOX2 DUSP1 DUSP16 DUSP23 DUSP4 DUSP5 DUSP6 DYNC1I2 DYNLT1 EBP EDN1 EEIG1 EFNA1 EFNB2 EFTUD2 EGFR EGLN1 EGR1 EHD4 EHF EIF2S3 EIF4E2 EIF4EBP2 EIF4G2 EIF6 ELF1 ELF3 ELOVL1 ELOVL7 ENAH ENC1 ENO1 EPB41L1 EPCAM EPHA2 EPS8 EPS8L3 ERBB3 ERBIN ERGIC1 ERICH5 ERLIN2 ERO1A ERRFI1 ETFA ETS2 ETV6 EXOC6 EXT1 EZR F11R F2RL1 FA2H FAHD1 FAM110C FAM171A1 FARP1 FAT1 FBLIM1 FCER1A FCER1G FDFT1 FGA FGD6 FGF19 FGF2 FGFR2 FGFR3 FGL2 FH FILIP1L FLII FLNA FLRT2 FLRT3 FMNL2 FNDC3B FNDC4 FOXO3 FRMD4A FRMD8 FSTL1 FTH1 FUCA1 FUT4 FYB1 FZD5 G6PC1 GADD45A GADD45B GALNT1 GALNT2 GALNT3 GALNT7 GATA6 GATM GBP2 GBP3 GCC2 GCNT3 GDE1 GDF15 GJA1 GJB1 GLB1 GLIS3 GLO1 GLUL GM2A GMNN GNG12 GNG5 GNPTAB GNS GOLM1 GOT1 GOT2 GPNMB GPRC5B GPX1 GPX2 GRB2 GRN GSN GSTK1 GSTM4 GSTO1 GSTP1 GSTT1 GUCD1 GULP1 GYPC H3-3B HABP2 HADHA HADHB HBEGF HCK HDAC7 HDGF HDHD3 HEBP1 HEBP2 HEG1 HES1 HEXB HGSNAT HIF1A HINT3 HIP1 HK1 HKDC1 HLA-A HLA-B HLA-C HLA-DMA HLA-DMB HLA-DPA1 HLA-DPB1 HLA-DQA1 HLA-DQB1 HLA-DRA HLA-DRB1 HLA-E HLA-F HMGB1 HMGCS1 HMGN1 HNF1B HNMT HNRNPAB HNRNPF HOMER2 HPCAL1 HS3ST1 HSD11B2 HSD17B11 HSD17B2 HSPA1A HSPB1 HSPB8 HTATIP2 ICAM1 ID1 ID2 ID3 IDH2 IER2 IER3 IER5 IFI16 IFI30 IFIT3 IFITM2 IFITM3 IFNAR1 IFNGR2 IGF2BP2 IGF2R IGFBP7 IGSF3 IGSF6 IL10RB IL17RD IL18 IL1R1 IL1RN IL4R IL6ST IMPA2 INSIG2 IQGAP1 IQGAP2 ITGA2 ITGA3 ITGA6 ITGAV ITGB1 ITGB2 ITGB4 ITGB5 ITGB8 ITIH5 ITPR2 JAG1 JCAD JOSD1 JPT1 JUN JUP KANK2 KCNJ15 KCNJ16 KCNK5 KCNQ1 KDM5B KDSR KIAA0930 KIAA1217 KIF13B KIF1C KIT KLF13 KLF3 KLF5 KLF6 KLHL24 KLHL5 KNOP1 KRT17 KRT18 KRT19 KRT23 KRT7 KRT8 KRT80 KRTCAP3 LACC1 LAD1 LAMA3 LAMA5 LAMB1 LAMB3 LAMC1 LAMC2 LAMP2 LANCL1 LAPTM4A LAPTM4B LAPTM5 LASP1 LATS2 LBH LBR LCN2 LCP1 LDHA LDLR LEPROT LGALS3 LGALS3BP LGALS4 LGALS8 LGALS9 LGR4 LHFPL2 LIF LIMA1 LIMS1 LIPA LIPH LITAF LLGL2 LMAN2 LMNA LMO4 LMO7 LPAR6 LPCAT2 LPGAT1 LPP LRATD2 LRG1 LRP10 LRRC8A LRRFIP1 LTB LURAP1L LUZP1 LYN LYPD1 LYPLA1 LYZ MACC1 MACF1 MAFF MAGI1 MAGI3 MAL2 MALL MAOB MAP1LC3B MAP3K1 MAP3K20 MAP4 MAPK6 MAPKAP1 MARCKSL1 MAT2B MBD2 MCAM MCL1 MDH1 MDK MELTF MET MGAT4B MGAT5 MGST3 MID1 MINDY2 MITF MLEC MLPH MMP7 MOB3B MPC1 MPEG1 MPRIP MPZL1 MRPL15 MS4A7 MSMO1 MSN MSR1 MTMR12 MTUS1 MUC1 MUC13 MUC20 MYADM MYD88 MYH14 MYH9 MYL12A MYL12B MYO10 MYO1C MYO1E MYO5B MYO6 MYOF MYRF NAGK NAMPT NAPG NARS1 NCAM1 NCEH1 NCF2 NCK2 NCOA4 NCOA7 NDFIP2 NDRG2 NDUFA6 NDUFS2 NECAP2 NECTIN2 NECTIN4 NEDD4L NEDD9 NET1 NEURL3 NEXN NFE2L2 NFIA NFIB NFIX NFKBIA NFKBIZ NGFR NHERF1 NHSL3 NIBAN2 NINJ1 NIPSNAP2 NLN NMT2 NNT NOP10 NOTCH2 NPAS2 NPC2 NPNT NR0B2 NR1H4 NR2F2 NR5A2 NRAS NRP1 NTN4 NTRK2 NUAK2 NUCLEOLIN OCIAD2 OCLN ODC1 OGA OLFM4 OLFML2A OLR1 ONECUT2 OPTN OSBPL1A OSMR OXSR1 PACSIN2 PAFAH2 PAH PAIP1 PAK1 PAK2 PARD3 PARD6B PARP14 PARP4 PATJ PAWR PBX1 PCSK5 PCYOX1 PDCD6IP PDE3A PDE5A PDGFC PDGFD PDHA1 PDIA5 PDLIM1 PDLIM3 PDLIM5 PDP1 PDZK1IP1 PEA15 PERP PFKFB3 PFKP PFN1 PGCKA1 PGK1 PGM2 PGM2L1 PHB1 PHLDA1 PHLDA2 PHLDB2 PICALM PIGR PIGS PIK3AP1 PIK3IP1 PIK3R1 PIM1 PKHD1 PKP4 PLA2G7 PLAU PLAUR PLD1 PLEKHA2 PLEKHB1 PLS1 PLS3 PLSCR1 PLXNB1 PMEPA1 PMP22 PNKD PNP PNPLA2 PNRC1 POF1B PON2 PPARGC1A PPDPF PPFIBP1 PPIA PPIC PPIF PPP1CB PPP1R11 PPP1R18 PPP2R3A PRAG1 PRDM16 PRDX1 PRKCA PRKX PROM1 PRR13 PRR15L PRSS22 PRSS23 PRXL2B PSAP PSG4 PSMB10 PSMB8 PSME3 PTAFR PTGFRN PTMA PTP4A1 PTP4A2 PTPN12 PTPN14 PTPRC PTPRF PTPRK PTPRM PTTG1IP PWWP3B PXDC1 QKI QSOX1 RAB10 RAB11FIP1 RAB25 RAB27B RAB32 RAB5B RAB6A RAB9A RAC1 RAC2 RALA RALB RALGAPA2 RAP2B RAPGEF5 RASEF RASSF4 RASSF8 RB1CC1 RBM47 RBP1 RBPMS RCAN1 RCC2 RCN2 RDH10 RDH11 RERG RESF1 REST RETSAT RGS1 RHBDF1 RHOB RHOC RHOG RHOQ RHOU RHPN2 RIPK2 RMND5A RNASE1 RNASET2 RND3 RNF103 RNF128 RNF19A RNF213 RNF44 RNPEP RPS27L RPS6KA2 RRAS2 RSU1 RUNX1 RUNX3 S100A10 S100A11 S100A13 S100A14 S100A16 S100A6 SAMD12 SAMD9 SAT1 SATB1 SAV1 SCAF11 SCNN1A SDC1 SDC4 SDCBP SDHA SDHB SDS SEL1L3 SEMA6A SEPHS2 SERINC2 SERINC5 SERPINA1 SERPINA3 SERPINA5 SERPINA6 SERPINB2 SERPING1 SERTAD2 SESTD1 SETD7 SFPQ SFRP5 SGPP1 SH2D4A SH3BGRL3 SH3BP4 SH3D19 SH3PXD2B SH3YL1 SHROOM3 SIAE SINHCAF SIPA1L1 SIRPA SKIL SLA SLC12A2 SLC12A7 SLC15A1 SLC16A7 SLC17A4 SLC1A1 SLC20A1 SLC25A23 SLC25A24 SLC25A3 SLC25A5 SLC28A3 SLC34A2 SLC35B2 SLC35F6 SLC38A1 SLC38A2 SLC39A1 SLC3A1 SLC40A1 SLC43A3 SLC44A2 SLC44A4 SLC46A3 SLC4A4 SLC66A3 SLC6A20 SLFN5 SLK SLPI SMAD3 SMARCC1 SMC5 SMS SMURF1 SNAP23 SNX10 SNX6 SOD2 SORBS2 SOWAHC SOX10 SOX4 SOX9 SP1 SP100 SPAG1 SPATS2L SPINT1 SPNS2 SPP1 SPRED1 SPRY2 SPSB1 SPTAN1 SPTBN1 SPTSSA SQSTM1 SRGAP1 SRGN SRP14 ST3GAL1 ST6GAL1 STAB1 STARD7 STAT6 STAU1 STK17A STK17B STK24 STK38 STK38L STOM STS STX7 SUCLG1 SUCLG2 SULT1C2 SUSD6 SVIL SWAP70 SYK SYNCRIP SYNE2 SYNGR2 SYNPO SYPL1 SYT8 TACC1 TACSTD2 TAGLN2 TANC1 TAPBP TBC1D16 TBC1D5 TBXAS1 TC2N TCF7L2 TCIM TCP1 TEAD2 TES TFF1 TFF2 TFPI TFPI2 TFRC TGFA TGFB2 TGFBI TGFBR2 TGIF1 TGM2 THBS1 THSD4 TIMP2 TIMP3 TINAGL1 TIPARP TJP1 TJP2 TLE1 TM2D2 TM4SF1 TM7SF3 TMBIM1 TMBIM6 TMC4 TMC5 TMEM106B TMEM123 TMEM127 TMEM132A TMEM165 TMEM41A TMEM43 TMEM50A TMEM51 TMEM87A TMEM87B TMEM98 TMOD3 TMPRSS2 TMSB10 TMSB4X TMT1A TNFAIP2 TNFAIP3 TNFAIP8 TNFRSF10B TNFRSF11B TNFRSF12A TNFRSF1B TNFRSF21 TNFSF10 TNFSF15 TNS1 TNS3 TOB2 TOP1 TOP2B TP53BP2 TP53I11 TP53INP2 TPBG TPD52L1 TPGS2 TPI1 TPM1 TPM4 TPSAB1 TRAK2 TRIB1 TRIM25 TRIM26 TRIM38 TRIM47 TRIM8 TRIOBP TRIP10 TRPV6 TSHZ2 TSPAN14 TSPAN15 TSPAN3 TSPAN6 TSPAN8 TST TTC9 TTL TTN TTYH3 TUBA1C TUBB TUBB3 TUBB4B TUBB6 TUT7 TXN TXNDC17 TXNIP TXNRD1 TYROBP UBALD2 UBAP1 UBC UBD UBE2L6 UGCG UGP2 UGT2A3 UGT2B15 UPK1B UQCRC2 UQCRFS1 UQCRH UTRN VAMP8 VASN VASP VAT1 VAV3 VCAM1 VCL VDAC1 VDAC2 VGLL3 VMP1 VNN1 VPS26A VSIG4 VTCN1 WASHC4 WBP2 WDR1 WDR72 WEE1 WFDC2 WLS WNK2 WSB1 WWC1 WWTR1 XRCC5 XRN2 YAP1 YBX3 YWHAB YWHAZ ZBTB20 ZC3H12A ZDHHC3 ZDHHC7 ZFP36 ZFP36L1 ZFP36L2 ZNF117 ZNF208 ZNF217 ZNF267 ZNF292 ZNF503 ZNF704 ZNF83 ZSWIM6 ZYX

Column: mmc3.xlsx-acinar-Unnamed_0
Genes (719): AADAC ABCC3 ABHD11 ABRACL ACAA1 ACO1 ACOX1 ACSL4 ACTG1 ACTN4 ADAM9 ADAMTS1 ADD3 ADH1C ADI1 ADM2 AHCY AKR1B10 AKR1C1 AKR1C2 AKR1C3 AKR7A3 ALAD ALB ALDH2 ALDH3A2 ALDOB AMOTL2 AMY2A AMY2B ANGPTL4 ANKRD36 ANKRD36B ANO6 ANPEP ANXA11 ANXA4 AOX1 AP4B1 AQP8 ARHGAP18 ARHGAP26 ARPC1A ARRDC3 ARSD ASNS ASS1 ATF3 ATF4 ATP10B ATP8B1 ATRN B2M B3GALNT2 B3GNT2 B3GNT5 B3GNT7 B4GALT1 BACE2 BAIAP2L1 BAZ1A BCAT1 BCL3 BHLHE40 BIRC3 BLVRB BMF BNIP5 BTF3 BTG1 C1R C1RL C2CD2 C3 C5 CA12 CAPN2 CAPZA1 CASP4 CASP6 CASP7 CAV2 CBR1 CBS CCL2 CCL20 CCL28 CCL8 CCNC CCND2 CCNG1 CCPG1 CD151 CD24 CD2AP CD44 CD47 CD74 CDC42EP1 CDH1 CDR2L CDV3 CEBPD CEL CELA2A CELA2B CELA3A CELA3B CEMIP2 CES2 CFB CFI CGNL1 CHAC1 CHMP4C CHP1 CLDN1 CLDN10 CLDN12 CLDN2 CLDN4 CLDN7 CLIC6 CLMN CLPS CMPK1 CNN2 CNN3 COXFA4L3 CPA1 CPA2 CPA4 CPB1 CPM CREB3L1 CREB5 CREG1 CTRB1 CTRB2 CTRC CTRL CTSD CTTN CXADR CXCL1 CXCL12 CXCL16 CXCL17 CXCL2 CXCL3 CXCL8 CYB5A CYFIP1 CYP17A1 CYP1A1 CYP3A5 DAB2IP DAG1 DBNDD1 DDAH1 DHRS3 DNAJC3 DUOX2 DUSP16 DUSP23 DUSP4 EBP EBPL EDEM3 EDN1 EEF1A1 EEF1B2 EEF1D EEF1G EEF2 EGFR EHD4 EIF2S2 EIF2S3 EIF3D EIF3E EIF3F EIF3L EIF4E2 EIF4EBP1 EIF4EBP2 ELF3 EML4 ENAH ENC1 EPB41L4B EPHX1 ERBB3 ERO1A ERP27 ESRP1 ETS2 ETV6 F11R F3 FA2H FAM107B FAM13A FAM161A FAM162A FAM3B FBP1 FBXO25 FDX1 FGA FGD6 FGG FGL1 FKBP11 FKBP1A FLRT2 FNDC4 FNIP2 FOXC1 FRMD8 FTH1 FTL FUT4 FZD5 GALNT2 GALNT3 GALNT7 GAREM1 GATA4 GATA6 GATM GBP2 GCLC GCNT3 GDF15 GJB1 GLRX GLUL GMNN GOLM1 GP2 GPR160 GPRC5A GPRC5B GPT2 GPX2 GRB10 GSTA1 GSTA2 GSTP1 GUCD1 GULP1 H6PD HDGF HDHD3 HEBP1 HERPUD1 HES1 HEYL HHLA2 HIF1A HLA-B HLA-C HLA-DMA HLA-DRA HLA-DRB1 HLA-F HOMER2 HPN HSD17B11 HSD17B4 HSPB1 HSPB8 HTATIP2 IDH1 IDH2 IER2 IFITM3 IFNGR1 IGBP1 IGFBP2 IL18 IL22RA1 IL32 IMPA2 IMPDH2 INSR IQGAP2 ITGA2 ITGA6 ITGAV ITPRID2 JPT1 JUN JUP KCNQ1 KDELR3 KIF1C KITLG KLF3 KLF5 KLF6 KLK1 KRAS KRT18 KRT7 KRT8 KRTCAP3 LAD1 LAMB3 LASP1 LCN2 LDHA LDHB LGALS2 LGALS3 LGALS9 LGR4 LIMA1 LIMK2 LMO7 LRG1 LRP10 LRRC59 LSR LTB LYN LYPD1 LYZ MACC1 MAGT1 MAL2 MAN2A1 MAP3K20 MAP3K5 MARCKS MARCKSL1 MBNL2 MCCC1 MCFD2 MCL1 MECOM MET MGAT4B MGST1 MKNK2 MLEC MLPH MLXIP MOB3B MSN MT1G MTHFD2 MTMR12 MTUS1 MUC1 MUC20 MXI1 MXRA5 MYC MYH9 MYL12A MYL12B MYO1C MYO5B MYO5C NACA NACA2 NAMPT NCOA7 NDRG1 NECTIN4 NEDD4L NET1 NEXN NFE2L2 NFIB NFKBIA NFKBIZ NHSL3 NIBAN1 NIBAN2 NOP53 NPM1 NR0B2 NR5A2 NRARP NTN4 NUPR1 OAF OCLN OLFM4 OSMR OSTC OXA1L P4HB PABPC1 PABPC3 PABPC4 PACSIN2 PARD3 PARD6B PARP4 PARVA PBLD PCBP2 PDCD4 PDGFA PDLIM1 PDLIM5 PDP1 PDZK1IP1 PGCKA1 PGM1 PGM2L1 PGM3 PHGDH PHLDA1 PIGR PIK3AP1 PIM3 PLA2G1B PLIN5 PLS3 PLSCR1 PLTP PMAIP1 PNLIP PNLIPRP1 PNLIPRP2 PNRC1 PODXL POLD4 POLDIP2 POLR1D POU2AF3 PPIA PPIC PPIF PPP1R3C PPP2R5A PRDX1 PRDX4 PRDX6 PRPS2 PRR15L PRSS1 PRSS3 PSAT1 PSMB10 PSMB8 PTER PTF1A PTGFRN PTGR1 PTMA PTP4A1 PTP4A2 PTPRF PTPRK PYCR1 RAB11FIP1 RAB27B RAB3D RAB9A RACK1 RASEF RASGRP3 RASSF6 RBM3 RBM47 RBPJ RBPMS RBSN RDH10 RDX REG1A REG1B REG3A REG3G REPS2 RER1 REST RETREG1 RETSAT RHOC RLIM RNASE1 RND1 RNF181 RNF19A RNF213 RPL10 RPL10A RPL10L RPL11 RPL12 RPL13 RPL13A RPL14 RPL17 RPL18A RPL19 RPL22L1 RPL23 RPL23A RPL24 RPL26 RPL27 RPL27A RPL29 RPL30 RPL31 RPL32 RPL34 RPL35 RPL35A RPL36 RPL36A RPL36A-HNRNPH2 RPL36AL RPL37 RPL37A RPL38 RPL39 RPL4 RPL41 RPL7 RPL7A RPL9 RPLP0 RPLP1 RPLP2 RPN2 RPS11 RPS12 RPS13 RPS15A RPS16 RPS19 RPS2 RPS20 RPS21 RPS23 RPS24 RPS25 RPS27 RPS27A RPS27L RPS28 RPS29 RPS3 RPS3A RPS4X RPS4Y1 RPS5 RPS6 RPS6KA2 RPS7 RPS8 RPS9 RPSA RPSA2 RRBP1 RSU1 S100A11 SAT1 SAV1 SCN9A SDC4 SEL1L SEL1L3 SERINC2 SERP1 SERPINA3 SERPINB1 SERPINB6 SERPINF1 SERPINI2 SETD7 SGK1 SH2D4A SH3BP4 SHMT2 SHROOM3 SKIL SLC12A2 SLC12A7 SLC16A7 SLC22A23 SLC25A37 SLC25A5 SLC30A2 SLC35D2 SLC35E1 SLC38A1 SLC38A2 SLC39A14 SLC39A8 SLC44A4 SLC66A3 SLC7A11 SLFN5 SMAD3 SMIM14 SNAP23 SOCS3 SOD2 SORBS2 SORD SOX4 SOX9 SP100 SPATA13 SPCS3 SPINK1 SPSB1 SPTBN1 SPTSSA SQSTM1 SRD5A3 SRI SSR3 STAT6 STEAP4 STK17A STK24 SUCLG2 SYNGR2 SYTL2 TACSTD2 TAGLN2 TALDO1 TAPBP TBC1D1 TC2N TCEA3 TCIM TCIRG1 TCN1 TES TFPI TGIF1 TJP2 TKT TM4SF1 TM7SF2 TM9SF3 TMBIM1 TMC4 TMC5 TMED2 TMED9 TMEM123 TMEM125 TMEM165 TMEM41A TMEM51 TMEM87B TMEM97 TMEM98 TMPRSS2 TMSB10 TMSB4X TMT1A TNFAIP1 TNFAIP3 TNFAIP8 TNFRSF10B TNFRSF12A TNFSF10 TOB1 TOR1AIP2 TP53I11 TP53INP1 TPD52L1 TPM1 TPST2 TPT1 TRAF4 TRAM1 TRIB1 TRIB2 TRIM47 TSPAN13 TSPAN15 TSPAN6 TST TUBA1C TUBB2A TUBB3 TUBB4B TXN TXNRD1 UBA52 UBD UBE2H UGDH UGT2B15 UNC5CL USP53 VAMP8 VAPA VIM VMP1 VTN WIPI1 XBP1 XPNPEP1 YAP1 YBX3 YWHAZ ZC3H12A ZFAND5 ZFP36L1 ZNF114 ZNF117 ZNF217 ZNF704

Column: mmc3.xlsx-mesenchyme-Unnamed_0
Genes (667): A2M ABCA1 ABHD4 ACSL4 ACTA2 ACTB ACTG1 ACTN1 ACTR3 ACVR1 ADA ADAM12 ADAM19 ADAMTS2 ADAMTS4 ADGRA2 ADH5 AEBP1 AFAP1 AHNAK AHR AKAP12 AKAP13 ALDH1L2 AMOTL1 ANGPTL2 ANGPTL4 ANKRD11 ANO1 ANO6 ANTXR1 ANXA1 ANXA2 ANXA5 ANXA6 AP2M1 APEX1 ARF4 ARHGAP21 ARHGAP23 ARHGEF17 ARHGEF2 ARHGEF40 ARID5B ARL4C ARL8B ARPC1B ARPC2 ASNS ATF4 ATF5 ATP1B3 ATXN1 AXL B4GALT1 BASP1 BAZ1A BGN BHLHE40 BMP1 BMP8A BPGM BTF3 BZW1 C11orf96 C1R C1S C2CD2 C3orf80 CALD1 CALU CAMSAP2 CAP1 CAPZB CAV1 CAVIN1 CAVIN3 CBLB CBR1 CBS CBX3 CCDC102B CCDC71L CCDC74A CCDC80 CCN1 CCN2 CCN4 CD248 CD276 CD59 CD82 CDH11 CDK2AP1 CDK4 CDR2L CEBPB CEMIP CEP170 CERCAM CFL1 CHST15 CHSY1 CKAP4 CLIC4 CMTM3 CNN2 CNN3 CNOT12 COL12A1 COL15A1 COL16A1 COL18A1 COL1A1 COL1A2 COL3A1 COL4A1 COL4A2 COL5A1 COL5A2 COL5A3 COL6A1 COL6A2 COL6A3 COL8A1 COLGALT1 COPA COPS8 CREB3L1 CRISPLD2 CRLF1 CRTAP CSGALNACT2 CTDSP2 CTHRC1 CTNNB1 CTSB CTSC CTSK CTSL CYBRD1 CYGB CYP1B1 CYTH3 DAB2 DACT1 DCBLD2 DCN DDIT4 DDX21 DEGS1 DIMT1 DKK3 DLC1 DSE DUSP14 DUSP5 DUSP6 DYRK2 EBF1 EDNRA EDNRB EEF1A1 EEF1B2 EEF1D EEF2 EFNB2 EHD2 EID1 EIF2S2 EIF2S3 EIF3A EIF3M EMP1 ENAH ENC1 ENO1 EPAS1 EPS8 ETS1 EXT1 F2R F2RL2 FADS1 FAM114A1 FAP FARP1 FAT1 FBN1 FBXO32 FERMT2 FEZ2 FGF2 FGF7 FHL2 FHOD1 FIBIN FKBP10 FKBP11 FKBP9 FLNA FMNL3 FMOD FN1 FNDC3B FOXF2 FRMD6 FSCN1 FSTL1 FYN G0S2 G6PD GALNT1 GALNT10 GAPDH GAS7 GASK1B GEM GFPT2 GJD3 GLI2 GNB4 GNG11 GOLIM4 GOLT1B GPC6 GPNMB GPX7 GPX8 GREM1 GSTO1 GUCY1A2 GYPC H2AZ1 HAPSTR1 HAS2 HBEGF HCLS1 HDAC7 HDLBP HEG1 HES1 HEYL HIC1 HK1 HMCN1 HMGB1 HNRNPA1L2 HNRNPAB HOXB2 HSD11B1 HSPA5 HTRA1 HTRA3 HYCC1 IARS1 ID3 IER3 IFI16 IFITM1 IFITM2 IFITM3 IGFBP3 IGFBP4 IGFBP5 IGFBP7 IKBIP IL11 IL1R1 IL33 IL4R IL6 INHBA IRX4 ISLR ITGA1 ITGA11 ITGA2 ITGA5 ITGAV ITGB1 ITGB1BP1 ITGB3 ITGB5 ITPRIP ITPRIPL2 JAG1 JAK1 JAM3 JARID2 JCAD KANK2 KANK4 KCNE4 KCNG1 KCTD10 KDELR2 KDELR3 KITLG KLF13 KLF9 KPNA4 LACC1 LAMA2 LAMA4 LAMB1 LAMC1 LAMC3 LAMP5 LATS2 LDHA LDHB LGALS1 LHFPL2 LHFPL6 LIF LIMS1 LITAF LMCD1 LMNA LMO4 LOX LOXL2 LRRC32 LRRC59 LTBP1 LTBP2 LUM LXN MANF MAP1A MAP3K20 MAP4 MAP4K4 MAPKAPK2 MARCKS MARCKSL1 MAX MCC MCL1 MDFIC MEDAG MFAP4 MFGE8 MGP MGST1 MICAL2 MMP1 MMP11 MMP2 MMP9 MPZL1 MRAS MRC2 MSANTD3 MSN MSX1 MT2A MTDH MTHFD2 MXRA8 MYADM MYC MYH9 MYL12A MYLK MYO10 MYO1E MYOF NAP1L1 NAV1 NCK2 NDN NES NEXN NFIC NHS NID1 NID2 NIN NKD1 NNMT NOTCH1 NOTCH2 NOTCH3 NPC2 NPM1 NQO1 NR2F2 NR3C1 NREP NRP1 NRP2 NT5E NUMBL NUPR1 OAT OLFML2A OSMR OSTC OXA1L P3H4 P4HA3 PABPC1 PABPC3 PABPC4 PAG1 PAPPA PARVA PCK2 PDE3A PDGFRA PDGFRB PEA15 PEAK1 PELO PFN1 PGAM1 PGD PHB2 PHC2 PHGDH PHLDA1 PHLDB1 PIEZO2 PLAT PLAU PLAUR PLEKHO1 PLIN2 PLOD1 PLOD2 PLS3 PLSCR4 PLXDC1 PMEPA1 PMP22 POMP POSTN PPFIBP1 PPIC PPP1R18 PRDM1 PRDX1 PRDX6 PRKG1 PRRX1 PSAT1 PSMA7 PTDSS1 PTGES PTGFRN PTGS1 PTGS2 PTK7 PTMA PTPN12 PTPN14 PTPRE PXDN QKI RAB23 RAB31 RAB32 RACK1 RAI14 RAN RAP1B RASAL2 RASL12 RASSF8 RB1CC1 RBM3 RBMS1 RBPMS RCAN1 RCC2 RCN1 RCN2 REST REXO2 RFLNB RFTN1 RGS10 RHBDF1 RHOQ RIC8A RLIM RND3 RNF168 RNF24 ROCK2 RPL10 RPL10A RPL10L RPL13A RPL22L1 RPL23 RPL27 RPL39 RPL4 RPLP0 RPLP1 RPS13 RPS16 RPS23 RRAGA RSL24D1 RSU1 RUNX1 S100A11 S100A16 S1PR3 SACS SAR1A SASH1 SCARA3 SDC2 SEC13 SEC23A SEC24D SEC31A SELENOS SERPINE1 SERPINF1 SERPINH1 SFRP1 SFRP2 SGCD SH2B3 SH3BGRL3 SH3KBP1 SH3PXD2A SH3PXD2B SHC1 SHMT2 SKIL SLC1A5 SLC25A3 SLC2A3 SLC38A2 SLC44A1 SLC4A7 SLC7A11 SMC4 SMIM3 SNAI1 SNAI2 SNX9 SPARC SPART SPATS2L SPHK1 SPOCK1 SPON1 SPON2 SPRED1 SPRED2 SPRY4 SPSB1 SRM SRPX2 SRXN1 SSC5D SSH1 SSR3 STC1 STEAP1 STK17B STK24 STK38L STON1 SULF1 SULF2 SUSD2 SVIL SYDE1 SYNCRIP SYNJ2 TALDO1 TARS1 TBC1D16 TBX2 TBX3 TCF4 TFPI TFPI2 TGFB1I1 TGFB3 TGFBI TGFBR1 TGM2 THBS1 THBS2 THY1 TIMM17A TIMP1 TIMP2 TIMP3 TKT TLN1 TMED9 TMEM158 TMEM165 TMEM204 TMEM214 TMEM47 TMEM50A TMEM98 TMSB10 TMSB4X TMTC3 TNC TNFAIP6 TNFRSF12A TNS1 TNS3 TPBG TPI1 TPM1 TPM2 TPM4 TPST1 TPT1 TRAM2 TRIB3 TRIO TSPAN5 TTYH3 TUBA1C TUBB TUBB6 TWSG1 TXN TXNRD1 UACA UNC5B VASN VCAN VCL VDR VIM VMP1 VSTM4 WARS1 WBP1L WDR1 WIPF1 WIPI1 WLS WNT5A WWTR1 XPOT YAP1 YARS1 YBX1 YIPF5 YKT6 ZBTB38 ZCCHC24 ZEB1 ZEB2 ZFP36L1 ZNF281 ZNF469 ZNF532 ZYX

Column: mmc3.xlsx-endothelial-Unnamed_0
Genes (360): A2M ABI3 ACE ACVRL1 ADAMTS4 ADAMTS9 ADGRF5 ADGRG1 ADGRL2 ADGRL4 AFAP1L1 AHR ANGPT2 ANGPTL2 ANKRD11 ANKRD50 APLNR APP ARHGAP23 ARHGAP29 ARHGAP31 ARHGDIB ARHGEF12 ARPC2 ATAD3C ATP1B3 BCL6B BDKRB2 BGN BMPR2 BNIP2 CALCRL CAV1 CAVIN1 CBL CBLB CCND1 CD34 CD36 CD59 CD81 CD9 CD93 CDC37 CDH5 CDK2AP1 CDR2L CEBPG CEP170 CFL1 CHSY1 CLEC14A CLIC2 CLIC4 COL13A1 COL15A1 COL4A1 COL4A2 COL5A3 CSF2RB CTNNA1 CTNNB1 CXCL12 CXCR4 CYGB CYP1A1 CYP1B1 CYYR1 DAB2 DAB2IP DENND11 DGKD DHRS3 DIPK2B DKK3 DLC1 DOCK4 DPYSL3 DUSP6 ECE1 ECSCR EFNA1 EFNB2 EFNB3 EHD4 ELK3 EMCN EMP1 EPAS1 ERBIN ERG ESAM ESM1 ETS1 ETS2 EXOC3L2 F2R F2RL3 FABP5 FAM43A FCN3 FHOD1 FKBP1A FLT1 FLT4 FMNL3 FRMD4A FRMD8 FSCN1 FSTL1 FZD4 GAB1 GARRE1 GASK1B GATA2 GBP4 GIMAP4 GIMAP7 GIMAP8 GMFG GNG11 GPR4 GPX1 GRB10 HDAC7 HEG1 HEY1 HIP1 HK1 HLA-B HLA-E HLX HMGB1 HOXB6 HPCAL1 HTRA1 HTRA3 ICAM1 ID1 ID2 ID3 IFI16 IFI27 IFITM1 IFITM2 IFITM3 IGFBP4 IGFBP7 IL4R IL6ST INSR ITGA1 ITGA2 ITGA5 ITGAV ITPRIP ITPRIPL2 JAG1 JAK1 JAM3 JUP KBTBD2 KCNN3 KCTD20 KDR KLF13 KLHL24 LAMA4 LAMB1 LAMC1 LATS2 LBH LDB2 LDHB LGALS1 LHFPL2 LHFPL6 LIFR LIMS1 LMO2 LPAR6 LRRC32 LRRC8A LRRC8C LUZP1 LXN MACF1 MADCAM1 MARCKSL1 MCAM MCF2L MECOM MEF2A MEF2C MLEC MLLT1 MMP1 MMP2 MMRN2 MPRIP MRTFB MSN MSX1 MYCN MYCT1 MYH9 MYL12B MYLK NEDD9 NID1 NKX2-3 NLRC3 NOL4L NOTCH1 NOTCH4 NOVA2 NQO1 NRARP NRP1 NRP2 OLFML2A P2RY6 PASK PDE2A PDGFA PDGFB PEA15 PECAM1 PELO PFKP PGM2 PGM2L1 PIM3 PITPNC1 PKP4 PLEKHG1 PLEKHO1 PLPP3 PLVAP PLXNA2 PMEPA1 PNP PODXL PPP1R18 PRCP PRDM1 PREX1 PRSS23 PTMA PTPN12 PTPRB PTPRE PXDN PXN QKI RAB31 RAI14 RAMP2 RAP1A RAPGEF1 RAPGEF4 RASA4 RASGRP3 RB1 RBMS1 RCC2 RDX RELL1 REST RFLNB RGCC RGS5 RHOJ RILPL2 RIPOR1 ROBO4 RSU1 S100A13 SASH1 SEC14L1 SELE SEMA3G SERPINE1 SERPINH1 SGK1 SH2B3 SH2D3C SH3KBP1 SHANK3 SHE SKAP2 SLC12A7 SLC26A2 SLC2A3 SLC38A2 SLC44A2 SLC7A11 SLCO2A1 SMAD6 SMAD7 SNAI1 SNAP23 SNRK SNTB2 SOCS3 SOX18 SOX4 SPARC SPARCL1 SPG7 SPON2 SPRED1 SPRY4 SPTBN1 SRGN ST8SIA4 STC1 STING1 STOM SULF2 SWAP70 SYNM SYNPO TBC1D1 TBC1D8 TCF4 TCIM TEK TGFBR1 TGFBR2 THBD THBS1 TIE1 TM4SF1 TM4SF18 TMEM204 TMEM47 TMSB10 TP53I11 TP53INP2 TSC22D1 TSPAN14 TUBB6 UACA UBE2J1 UNC5B UPP1 UTRN UXS1 VASH1 VIM VWA1 VWF WDR1 WWTR1 YES1 ZEB1 ZFP36L2 ZNF503 ZNF532
